Paper: PMC6449245 (part 2 of 2)
Gene lists read by software from the paper's tables and supplementary files (Rummagene). Names were converted to human gene symbols, whatever the organism studied; row order is not kept.

Column: TCA-10-715-s004.xlsx-Sheet1-Table_S2_Finally_identified_DEGs_of_GSE31210_by_R_software
Caption: after analyses of GSE31210, of which 3239 were upregulated and 2848 were downregulated (Table **S2**)  Table S2. Finally identified differentially expressed genes (DEGs) of GSE31210 by R software  Click here for additional data file
Genes (2427): FAM171A1, PEAR1, PRIMA1, S1PR1, IBA57, EIF3B, ZNF471, PTCHD1, FRMPD4, TAS2R10, WFDC10A, CTNNA1, GRAPL, CXCR1, MIDN, B4GALT6, CLDN11, P2RX1, PRSS21, SCGB1D1, EDN1, RGS5, MAP1A, KCNE2, INMT, FZD1, DIRAS3, PAK3, GTF2H5, EDN3, GABRB1, PLCG2, ITGA8, TBC1D16, RSPO2, TPD52L1, TRPM3, C8B, ANGPT2, GPX3, CFTR, BMPER, MACROD2, GPR161, ITGA6, QKI, NR4A2, H2AJ, ADGRL4, MYO15B, TF, KLK8, DCX, ARMCX4, VAPA, NPC1, IGFBP5, COL25A1, STX11, ADAM33, FHAD1, ASTN1, TLCD2, KCNH1, WASF3, TLR3, RBM20, ZNF674, KCNT2, CCT8L2, ULK2, FXYD6, KANK2, BAIAP2, ITPKC, PRDM5, KDM6B, GRK4, HSD11B1L, FPR1, CISD2, SEL1L2, ADGRG3, RAET1E, CLTB, RIMS3, MPHOSPH8, AMER2, THSD4, KANK3, LRRC59, SREK1, TRPC3, ONECUT1, TIE1, STATH, VPS13A, MAMDC2, C10orf90, PPP2R5A, GNAZ, GPM6B, SLC2A4, TIMP3, HSPB3, NKAPL, SOX5, SDK2, PAPPA2, IFNE, TNNT2, MAS1L, WDR72, KLF15, PCSK6, CHST2, NFIL3, CYP2C9, ADRB1, TENM1, SBF1, KLB, HSD17B3, ITM2A, WFDC1, CEP126, USP7, TANK, AQP4, FGD5, SIK3, ZPBP, TNS2, SYT4, LRCH2, TLX2, CRYBA1, RERG, MSH3, TMEM74B, KIR2DL5A, ABLIM1, TTR, TCAIM, LRRK2, RSPO4, MSLN, KIR2DS5, PALMD, ABCA8, MS4A3, BTNL8, GATA5, VXN, SRY, CTXN1, NAALAD2, RGMA, TRAK1, CPB2, SUPT20H, HHIP, SLC13A3, PLXNA2, COPB1, KCTD5, ADAMTS17, SYTL5, FZD10, ARC, ENPP2, SEC14L3, CCDC178, EPHA3, ARGLU1, PHF10, LRRC36, EYA4, TCF24, PDE3B, LRRFIP1, ZNF91, SEMA6A, STAB1, SLC46A2, SPTAN1, EPB41L1, INSL6, NRCAM, UBALD1, CCDC157, FGFR1, HMGCS2, PHLDB2, ZNF214, FREM1, EDNRB, C8orf88, SNX29, NUDT10, TMOD3, TMEM204, MYL12A, PRR35, BDH2, ABI3BP, XYLT1, LRRTM1, DNAJC27, SOBP, DCN, NEGR1, AGPAT4, DEFB114, HDAC6, DIXDC1, TBX3, RGS6, ADH6, ARK2C, MAGEE2, LGI3, STXBP6, SLC17A1, PLA2G1B, SLC6A13, ARFGEF3, FIBIN, DNAJC9, NUP54, N4BP2L1, TAFA2, MROH8, PMP22, FGF21, NT5DC1, FOXP2, NCKAP5, RBM24, INPP1, CTU2, LRRC19, GLIPR2, SLITRK4, AFF3, ERVFRD-1, OLFML1, CCDC197, PYGM, DAAM2, VSIG4, AKAP12, TRHDE, UBE2I, FABP7, MT1G, RAVER2, IGSF10, ADAMTS1, CHRDL1, WAS, ETV5, ZDHHC14, ARHGAP29, EFR3B, MTURN, NLGN1, CASS4, SLC5A9, MAP3K11, MKX, ECRG4, CEP41, HEY2, CLEC4E, SGK2, HTR6, IZUMO2, NPFFR1, BCAN, SLITRK5, TMEM44, COL14A1, ADIPOR2, LPAR6, DOK6, SELENBP1, GPC5, GABRQ, PECAM1, ADAMTSL4, SLC19A2, MFAP3L, STARD9, ARAP3, RAP1A, DMAC2, CHRND, KCNN3, MVB12B, PPP1R37, PDS5B, ZBED2, MYL9, GZMM, PAPPA, SOX7, HSPH1, BAZ2A, OLR1, AKNAD1, MMRN2, BMP7, AOC3, LIX1, ENTREP2, MAOA, SH3YL1, C10orf67, SEMA5A, FGR, RAB4A, CDO1, SLC44A1, LATS2, ZNF333, ELAPOR2, RPA1, HAPLN1, SEMA3F, RPH3AL, PDPN, TP53BP1, CYP19A1, C3orf70, NFKB2, ZNF771, C11orf87, IL1A, BAALC, DRC11, GALNT13, MMRN1, HIVEP3, CWF19L2, ZNF346, NOL6, RNF141, TEK, GPX5, AEBP2, NAA15, CCDC102B, PTPN4, PGAP4, CAMP, PHLDA1, KLF9, SIX3, CYP2B6, MESP2, VWF, RNF152, ZNF7, HMCN1, FMO2, VSTM4, INSC, LIMS2, ZNF551, WFIKKN2, OR10A3, FAIM2, OR2L2, TMTC1, FABP4, KAZN, ADIRF, ANKRD29, RBP3, RETNLB, TMOD1, SH3GL3, ABCG8, MAP3K3, TBCEL, GPR135, RYR3, CDKL2, TAL2, SHROOM4, CAPN6, USP6NL, KIF6, C5AR1, SNCA, SPATA6L, WWTR1, SGCA, SFTPC, ADM, PHEX, RARA, PTCRA, ABCG2, LRRC75B, THBD, IGFBP1, DIS3, HSPA12A, RBMS2, MFAP4, CELF2, ROBO4, EXOSC10, PPP1R2, MCF2L, IRX2, HEG1, PLCXD3, SATB1, CRISPLD2, DEFB126, SPOCK2, CYP46A1, STOX2, MYOCD, SLCO1A2, KIAA0040, ANO3, ERGIC3, SMN1, ABLIM3, SLC11A1, AFM, TK2, NEFL, PLAC9, TKTL1, CA4, PKNOX2, NOVA2, DST, PHYHIP, ZNF704, ARHGEF12, TMEM132C, MON2, B3GAT1, CAMKK2, POGK, DCTN5, RASSF9, DIS3L2, ZNF536, ACRV1, NFIB, SLC15A4, MTMR6, RREB1, CSRNP1, ZNF555, KIF17, CAPS, GPA33, CPT1C, ABCA2, DNAJC18, TRPC1, PPARG, EGR3, PCK1, UPK3B, CNTNAP3, WWC1, WNT2B, ZNF407, SARM1, POU3F3, ENPP1, MYCN, NAMPT, PIK3R1, DGKE, OBSL1, ZEB1, ELANE, RIF1, ABCA3, PSEN1, ATF3, DEFA6, NIM1K, ADM5, LMNTD1, DTNA, THRB, GPR45, CCDC13, TPPP, FGF14, TMEM234, HMBOX1, HAS1, CDC14A, TFG, TBX4, FOXF1, NXF3, CNRIP1, PLCB4, PLPPR3, DLEC1, PTBP1, SIAH1, SHANK3, TRABD, MTHFSD, ACKR4, PCDH19, MEOX2, SEZ6L, CD34, ECPAS, HMGA2, SOCS3, FOXP1, CEP290, DOHH, PDE10A, TAS2R45, ABRA, MYOT, MYLK4, SLC7A2, PCDHB15, MYBBP1A, BMPR2, TMX4, UGT2B17, FGF7, NFIX, PIK3C3, SLC24A3, CDC42EP2, CAND2, ADAM12, REXO1, GNAT2, KCNC2, TPH1, ZFP1, SMIM17, ADAMTS19, STK32A, KLHL29, CSRNP3, KIF19, OSM, EMP1, RPS6KA5, SLC6A19, B3GALT5, SNRK, KIR2DL1, COL6A6, NGDN, CYP2U1, MGARP, PCM1, ALS2, RBPMS2, BPNT1, ZBTB46, FRMD8, TRAPPC11, KCNB1, CACUL1, KCNK3, CDKN2D, FGF12, RFX1, BAZ1B, CADM1, C5orf47, CARMIL1, EPB41L5, H4C13, RIMBP2, COQ8A, IL17D, DNAJB4, TACC1, MAK, MPPED1, ZKSCAN8, SLC6A11, SSH2, KCNK2, LNX2, ATP6V1B1, ABCB1, ADCY1, EFEMP1, ATP1A2, DES, DUOX1, DYNC2H1, CDKN2B, TSPY1, BTNL9, SH2D3C, B3GALT6, NCALD, KRTAP4-11, CD93, TENM2, OMD, CTDSPL, FAM43A, GFAP, ODAM, GLYATL2, HDGFL3, HERPUD1, SCD5, MCTP2, HTR3C, SLITRK3, SMARCA4, RGS2, TLE4, FCGR3B, ALDH1A1, FXR1, CBLN4, SRGAP2C, SOX17, RGS11, PALM3, CYP2F1, SNPH, NPR3, PDZRN4, USP2, OXCT2, GUCY1A1, AZGP1, NANOG, DDX3X, EIF3H, ARHGAP6, NEDD4L, POU2F3, SLC13A2, ART3, SCN2B, HTT, SHE, COL4A3, PTH1R, ENY2, CYP3A4, PCSK5, SCAI, NAP1L5, MS4A7, EPO, TMC1, EFCAB13, SHOC1, FBN3, NFATC1, RSPO3, KLRG2, GIMAP8, DMPK, SNX2, SEC14L1, URB1, SASH1, SOCS2, HPGD, TMEM179, TACR1, CNTLN, APIP, CEP295, RAB11FIP4, MCEMP1, SLC39A8, SCN7A, ARAP1, NEU2, HIGD1B, WNT2, POU6F1, SOCS1, CASZ1, TNKS, CPED1, WDR26, CHST3, MYT1L, ERG, LILRA2, UFM1, HNRNPM, CORIN, CDH12, PLA2G3, CRTAP, FBXW2, COL13A1, CFAP95, GJC1, OSBPL6, PTPRA, AGXT, ACSS3, BCL6B, CORO2B, OR2K2, FSTL5, VIP, RHD, GALR1, CD44, RPA4, B3GALT1, PITPNM2, NID1, SPON1, PDE8B, TEKT3, TSC22D1, DDX50, CA2, HDAC4, DMGDH, FEZ1, LHFPL6, FGFR2, WFS1, TNFRSF10D, PLIN5, GJA4, RPP14, CHST1, SLC6A16, CSMD1, KLF4, SYCP1, GPIHBP1, SAMD5, LANCL3, SYMPK, SNX25, LDB3, ANKRD10, NCAM1, FXYD1, SCN3B, TCF4, HMGCLL1, TBXA2R, ARPP21, PCOLCE2, FRY, NEK5, FRMD4B, EHD4, EDA, ANO4, SYNDIG1L, EFCAB14, RORB, CDH8, IRGQ, DNASE1L3, FPR2, TUB, SH2D4B, CH25H, SLC25A27, CFP, SLC2A3, SNX1, CDKN1A, KCTD15, PRKN, GPM6A, FGF22, UNC5C, EMCN, FTHL17, NODAL, CDH6, NHLRC2, CAV3, RAPGEF3, RAD18, SRL, TMEM151B, ZNF25, SLC30A4, ZNF208, HUWE1, PAFAH1B2, PLAGL1, DCLK2, LAMP3, ARHGAP21, SMTNL2, GUCA1B, CACNB2, AK1, LONRF1, ATG10, G6PC1, ERP44, HAX1, PPARGC1A, RMC1, SSTR1, SLC22A13, RHOQ, LIMD1, PID1, DGKG, UBE3A, OGN, BCHE, SMR3A, UTP11, MSRB3, TECRL, ADCY10, ACSM1, KLK13, MT1M, SAP18, BTN1A1, LIPI, PDE8A, AHNAK, COPS7B, ACSM2A, ITGA10, COL5A3, SPATA1, AGER, PITPNC1, FST, SPTLC3, F11, LSAMP, PPP1R14A, MEIS3, SLC51B, RNF150, SLC25A3, MPZL3, SNX32, LAMA3, GRIK5, PALD1, FBXO11, CFAP91, PDCD1LG2, HSPA12B, ARHGEF37, CARD10, ADCY8, AVPI1, TEAD4, FAM124A, TLNRD1, NPY1R, PRDM11, DIPK1B, RGS14, MYRIP, HCFC1, LTBP4, PDLIM2, SLC35G2, ADRA1D, LASP1NB, RNF112, SLC17A7, HYAL2, MGAM, DIAPH2, VWA5B2, CDKL1, TRPM6, ZSCAN18, SERPINA1, DENND3, AP5M1, CYP1A1, ANGPTL7, MUCL3, CASR, BCL2L14, CDAN1, SRGN, MINK1, UBQLN4, RPS15, PPBP, TNC, KLF2, ZC3H4, VLDLR, FGD4, NKAIN3, TIMM23, LRIG1, POLR1H, PCDH9, METTL15, CNTNAP4, MYCT1, TPSAB1, PRSS35, GPBAR1, GAS2L1, SIK1, BMP6, CPLX1, TBX20, DLG4, LRPAP1, HBB, GABRA3, EBF2, ANKS1A, CD5L, CDH2, TRPC4, MPP3, TEX44, FERD3L, RAMP2, ARHGEF40, LMF1, DDX3Y, ZNF326, PDSS1, SYNPO, MAFF, APBB2, ARL10, FARP1, CASKIN2, SP2, ALKAL2, C8orf34, PEG3, HGD, SMAD6, NR0B2, CST11, HAL, THBS1, KLHL22, IL23A, NEK6, CDH20, SCARF1, VIPR2, RAB9B, ZNF331, RIMKLA, RAB23, HSPD1, DACH2, PENK, CACNB4, PABPC5, COLGALT2, FERMT2, LMO7, FGFBP2, INSIG1, SFTPD, ATP2B4, MRGPRF, PIGK, TMEFF2, SRSF11, TMEM47, SYNPO2, SPX, SH3GL2, EDNRA, ANKDD1A, TDRD9, PGC, KLRF1, KL, RHOJ, NPR1, ZNF775, FRMD4A, UNC45A, EVC, PTGDR2, CIMIP6, ITSN1, MICOS10, RGCC, MUC7, PKP2, TEX14, MYLIP, FGF8, RPS27, IFNA8, CRLS1, LRRC74A, IL17RD, LRRTM4, PTPRM, GHR, QTRT2, HBEGF, ANKRD53, SLC1A1, STC1, ZNF541, TMEM88, ABCB5, MAPK8IP3, PRX, BMX, FYN, CTNNAL1, RNASE3, MEDAG, DCHS2, CCDC50, CXCL12, TRUB1, CUL3, LEPR, GAS1, FOSL2, SEMA6D, NFASC, MMP28, NGFR, FHL5, KRR1, PHLDB3, ANKAR, CLDND1, FAXDC2, NLGN4X, TCP11L2, KRTAP9-4, PRICKLE1, CRAMP1, DMAC2L, WIF1, DGKH, NDUFA10, METRN, PTGER2, ADAMTS15, NRDE2, ATP13A4, ADCY2, METAP1D, TMEM35A, SUGT1, FIGLA, MAP2, STAC, PTGER4, FOXK1, SPART, SYNE1, S100A8, CDC37L1, TSPAN7, ANGPTL8, FOSB, ARHGAP24, PCDH17, MTCL2, PCDH12, SLC6A1, PCSK2, TTL, FOXA2, ST3GAL3, COL12A1, IRX1, IL38, PIP4P2, GRID2, C11orf96, EGR1, HP, AMOTL1, NSUN6, CXCR2, ADH1A, SPOCK3, COLEC11, TNXB, TUBB6, CADPS, MSX1, CLEC4D, GPRASP1, SCARA3, MEIOC, COLEC10, RBPJL, STBD1, SERTM1, MTHFD2L, ABCA1, PDE1C, ADCY5, PEAK1, CLDN5, RBFOX3, CLYBL, ZSCAN30, PTPRB, AJAP1, PRKD1, SART1, CACNG6, SRRM3, C1QTNF2, LCAT, FILIP1, ACAT1, ATP8A2, FAM107A, PNPLA7, CCDC63, VGLL3, AGRP, PRELID3A, ARHGAP23, AGTR2, KRTAP2-1, NRARP, KCNC3, BRD4, ADGB, ACTN2, ANO5, MUC8, XKR6, SLC24A2, TNN, OPRM1, GLP1R, C1orf21, TSPEAR, RPL36A, ZFR2, CARD18, NFKBIZ, RAB3IP, SCNN1G, CLCA4, MYOC, CNN1, OR1G1, ADAMTS5, ANKS1B, SVEP1, ST3GAL2, SETBP1, ATP10A, NTRK3, PDZD2, SLC29A2, ADAM23, CCL23, NEK3, ACKR1, PROK2, SPARCL1, ACKR3, ITGA7, PDE2A, RTKN2, PKIA, DLL1, SYCP2L, FAT3, MSANTD4, LILRB2, RFPL1, NKD1, GIPC3, FGG, PPP1R1A, GLDN, ATF7, EXOC6, ERBB4, MXI1, STARD13, MEIS1, PRKCA, PHF2, PAX6, LMOD1, UPK1A, FLNC, DNAH3, RHAG, GDF2, PREX2, HOXA5, C3orf62, CNTNAP5, SLIT2, TCEAL2, TRIOBP, NDE1, RAPGEF2, GALNT18, NRXN1, UBASH3B, RASIP1, TINCR, DMRT2, ARL3, PGLYRP1, GSTA4, GRIA4, GIMAP6, ZNF385B, FUT6, GAS6, HOXD10, SPIDR, EPHA5, PHOX2A, MFNG, GPRIN2, CAV1, BMP2, ARRB1, SAGE1, INPP5A, OR51B5, POLR3G, FGFR4, CD160, RAB5A, AWAT1, TAS2R4, SPHKAP, SLC6A4, ATP13A5, JMJD6, CCIN, KIT, MCAM, GFM1, HHLA1, PCDH15, DLL3, N4BP2L2, CAB39L, TRPV6, JUND, RBP7, ATP1B2, MAGI1, RASSF8, ADGRE1, KLK10, KCNMB2, NAA30, CYP4B1, KCNIP3, TCEAL7, FUT7, PLP1, NRN1, SHANK2, SCGN, RAPGEF4, TAL1, PGR, KLK2, RNF180, AUTS2, CASQ2, NUP88, HS6ST3, RSU1, HEY1, KIF26A, SEC22C, MYLK, EOGT, ARHGEF7, CAMK2N1, OR10D3, CHST5, FGF9, MAGEA8, MACROD1, ADAMTSL3, PDE4D, LILRA5, PAX8, SPTB, DUSP19, DPT, IHH, TMEM178A, GABRG1, ADAMTS9, ZBTB20, APOLD1, SCN4B, PRM1, PAQR3, CLEC14A, IL6R, SLFNL1, BEND7, NCAM2, GABARAPL1, ALB, NR2C1, DDC, ECSCR, CYB5A, SH3TC2, SSMEM1, ETS2, LONRF2, CSPG4, GNG11, CAVIN2, NOSTRIN, SLC1A6, MMP11, RAB11A, MICAL2, MFSD2A, MYZAP, TMEM64, EML1, VWA3B, KCNJ15, HECW2, ART4, CLIC5, SNX22, DOCK5, F2RL3, LPIN3, TADA2A, DMD, ABR, PAK4, S100A10, DOCK4, STON1, IL33, SH3D19, CTXND1, ANGPT1, MTMR7, MAFG, ENTREP1, RPL15, CTNNA3, NAV2, H2BC3, PEBP4, BDNF, ARHGAP28, ZNF721, SLC19A3, WDR88, KCNJ5, GABRR1, COX7A1, AKAP13, FILIP1L, EIF3M, SIK2, COBLL1, EMILIN2, FOXF2, C22orf23, CDKL3, CALCRL, KCNAB1, ADH1B, FRA10AC1, KRT222, GABRA2, NCR3, CCDC85A, MAP3K8, SLC26A7, IDS, PCSK9, RAMP3, MCC, GFRA2, MARK1, MYOM2, LSS, PRPH, GSTM3, FAM3D, TGFBR3, GNAQ, IRS4, NHSL1, SMOC1, CDC42BPA, TNS1, NES, SFRP1, GRIK2, B3GALT2, HOGA1, UNKL, ENAH, AVIL, DUOX2, TES, DPP6, RXFP1, CNTN1, RPS15A, PLCE1, KCMF1, GUCY1A2, ADGRL2, ADAMTSL1, CLIC3, CYP26B1, ADARB1, DGKK, CEP57L1, FGF10, HGF, ACADSB, OTOR, EPB41L2, CYP2C18, HSD17B4, RYBP, MARK4, AQP1, ASB4, DELE1, AOX1, NDRG4, OLFML2A, DNAAF9, DBH, MAL, LTB4R2, PLEKHH2, BLOC1S3, MECP2, DENND2A, DDX53, ZNF423, SHC3, CREB5, PGAP1, SLC38A3, NOL4L, AFF4, ZP2, LRRFIP2, GSTM5, SH3BP5, USP12, CEBPD, TMEM8B, FBXO31, HAO2, STON2, YY1, PIGL, CDC42SE1, SH3RF3, JCAD, PRRG1, NR4A3, SNAP25, SOX6, NLRP12, HEMGN, PCDHB3, SLC14A1, BICD2, GPD1, TIPE3, C1QTNF7, TSPAN18, CREM, CD59, AFF2, RORA, C11orf16, VAPB, RAB20, FREM3, MYO3A, CTNND2, RERGL, NEBL, FRMD3, ZNF732, ATP5MC2, DOCK6, TRIM63, ATP8B3, MYH1, MS4A2, ZNF710, ARF1, LYNX1, OLA1, ADGRG6, DYNC1I2, MROH2B, UACA, GSG1L, USP53, DZIP1, BNC2, AFDN, THRA, C2CD3, PTMS, CYYR1, ALPL, CFAP100, SCN11A, PTPN5, ANGPTL1, PTN, METTL6, ADAMTS8, MXRA7, CFLAR, TXLNA, NRAP, CCL16, CLN6, PPP4R4, FBLN5, FBXL7, ATP2B3, OR2C3, LAMC3, GADL1, MAP3K20, DAB2IP, TGDS, ACOX1, GALNT16, ANO2, EPB41L3, PARD6B, CRISP3, REEP1, FBXO17, HOXA3, SKIDA1, FBXO21, JAKMIP2, SLC26A2, SPAG16, DOCK9, THRSP, FBXO27, KCNV1, KCNQ4, IFRD1, LVRN, CAMSAP1, PTPN14, CYS1, SPRING1, RASSF2, CREB3L3, SLC22A11, ACADL, SLIT3, SLITRK2, TPM2, KLHL8, CEACAM19, MARCO, FBXW12, GDF11, ATOH8, ARHGEF10, TMEM237, DPY19L2, KRTAP9-8, CC2D1A, GRIA3, RASD1, NOS1, TLL1, GPER1, CLASP2, FANCB, ELAVL2, DGKB, MIA3, UNC45B, FAM9B, ABHD6, AKR1C3, TLR4, SYN2, CADM3, TMIE, TMEM165, EPS15L1, TMT1A, ACTG2, NHSL2, STUM, NKAIN2, BUB3, PACRG, MUSK, ASXL3, GKN2, KLHL4, HSD17B2, CDHR1, TADA1, SGCG, STC2, SLC26A9, RADX, ZEB2, ADD2, C11orf21, STARD8, ST8SIA5, CMTM2, TRDMT1, PRICKLE2, DCAF8, WDR17, DLGAP1, MTUS2, F10, PIP5K1B, FFAR1, GYPB, ENTR1, FZD4, LCN6, EIF5, ADPRH, SCN3A, PCCB, FNDC11, LHX1, LIPJ, HIVEP2, ZBTB11, JADE1, ROBO2, SMIM24, ZNF366, SMAD4, THSD7A, STXBP5L, AIF1L, NAV3, VRTN, PDZRN3, ZMYM2, PPP1R17, KCNIP4, NRG3, SYNM, OSBPL10, TNF, MPDZ, CDH5, RAD21L1, SPTBN1, ACSS1, TEX10, NR4A1, RFLNB, ZC3H14, EPHX2, RGS12, ABHD5, VAT1L, KANK4, RPS6KA6, INTS6, ZC3H12C, AVPR1A, LINGO3, SEMA3D, IGFBP6, PAX4, NFIA, KLK7, COL4A5, MSRB2, SYDE2, MYH11, SMG6, KCNJ8, MUC6, SLC34A1, ACSBG1, ACVR2B, ESYT3, ADRA2C, LRRC17, NOS2, PIEZO2, EMP2, VPS13D, SYT15, GIPC2, GALNT15, KIF5C, KCNK17, REV3L, NRXN2, JAK2, CDKL5, ITPR1, RASL12, KBTBD11, TRMT10B, ADCY7, RAP2A, IRAK3, NPNT, GREB1, FOXD3, WNT11, MOBP, POLG, DCC, TSPAN2, SRGAP1, GPRC5A, C4orf33, ABCG1, EIF1, PAMR1, TRIM50, CXCL2, MSR1, ACOXL, PRKCE, CCBE1, TAMALIN, RANBP10, CEP112, HBD, GATA2, ISY1, NR6A1, RDH10, GPC3, KATNAL1, PDE5A, OR13C4, ENDOU, NCR1, LAMB4, FBXO9, ADRA1A, MAGI2, SBSPON, FLACC1, FAM20C, NUP58, RAPGEF5, CYRIA, GPHN, ABTB1, NPAS1, CYP4F3, ZNF660, USP36, EPB41L4B, PPFIBP1, FFAR4, ABCA9, RND1, S1PR5, SDR42E1, RSPO1, PLCB1, SGIP1, P2RY1, TUBB1, RALGAPA2, MUC19, EIF3F, EMX2, PXMP4, HPSE2, SMAD9, IL1RAPL1, CNGA4, SUSD2, LIN28B, VPS35L, ST6GALNAC5, SLC27A6, HIF3A, FAM162A, GNG2, CDKN1C, EFS, RNF182, PRDM6, MGAT4C, PLSCR4, CLU, L1TD1, CNKSR2, CNOT7, PRSS23, P3H2, EBF1, RGS9BP, ATP1A4, PAPOLB, DCUN1D5, FAM184A, MDGA1, CABLES1, GALK1, VCL, RBMS3, NDUFA5, HYAL1, LYVE1, MECOM, SHISAL1, NTNG1, PARD3, CCN5, INSYN1, ENPEP, PDX1, TCF21, TNPO1, KIR2DS2, MASP1, FGF3, TANC1, SCN1A, KCNH4, CALCA, RYR2, TTLL7, INSR, MACF1, PARVB, CRTC3, GFRA1, SGCB, LZTS1, TOX2, SLC12A1, GAB1, CCDC141, FREM2, CIMAP1C, MYH10, PTX3, MOG, NOTCH4, TTLL5, COL4A6, FBLN1, ELOA, GOLM1, PSMG4, CRTAC1, LIMCH1, FLI1, CCKAR, UGGT2, DNAJB8, TMEM100, DMBT1, DACH1, LIFR, PPARGC1B, DSTN, ZCCHC24, ANK2, CARHSP1, NEXN, GRM1, NECAB1, AQP2, TFB2M, CHRM1, CADM2, SPAAR, NPR2, SCN2A, LILRB5, FUT1, SMAD2, ACSL4, MTSS1, FAM167A, MYRF, FBXW10B, NEFM, HOXA2, TTC28, ZMIZ1, DYNC1I1, SH2D1B, SRPX, MAGEB6, ECM2, SYCP3, ZNF853, SLC25A48, VMA21, TEDDM1, GATA6, JPH2, CNTROB, MYOZ2, S100A12, TUSC1, C1orf115, NRG1, MRPL19, JMJD1C, GRIK3, DQX1, KRT27, JAM3, SAMD3, MGAT3, ITPRIP, CSF3, CFL2, ELN, EGFL7, CCDC57, LGALSL, ACACB, KAZALD1, BMP1, AADAC, MAG, NEUROD1, CHRM3, PGM5, ATRNL1, CFAP65, NDRG2, C5orf58, CYP3A5, TNNC1, SLC4A9, ICAM2, FLRT3, HOXC6, DNAJC15, ADGRB3, MBD3L1, ZNF268, ESAM, FAM162B, RUFY2, GSG1, AGBL1, GCC1, CAMKK1, RPGR, ID4, HPD, ADGRL3, SLC39A9, NACC2, OTUD7A, AKT3, USHBP1, RBPMS, SNAI2, GPR146, TNRC6C, ARHGEF26, AREG, RNF32, ING5, COL22A1, NUDT16, HAUS2, GJC2, FSD2, CRACDL, GDF10, TTN, BEX1, C7, CACNA2D2, ZIC1, PHACTR1, L3MBTL1, CDH19, NXPH3, NR5A2, MAGIX, FHL1, MTHFR, RIMKLB, TMEM108, PADI4, ARSA, ELL, PLPP3, ZNF10, SYBU, KCTD16, ZNF649, RRP12, SEMA3G, PTGER3, GABRB2, FGF18, C18orf21, PLEKHG7, EXOC3L1, GRM3, STIMATE, SLC5A1, KLK11, YTHDC1, CACNA1D, RS1, SLC24A4, LRRC74B, P2RY14, MYO9A, GYPE, PRAMEF10, CELF1, BTG2, ZNF605, SCML1, TAPT1, ZNF560, PLN, LIN7A, ZBTB16, RECK, VEPH1, LMO2, HLF, YIPF4, GRK5, NTRK2, LGI4, RUNDC3B, CAV2, ID3, PLA2G4F, PDE3A, RHOA, SLCO1B1, LPL, LRP4, IL9R, PHKG2, DGKQ, PDE6A, RELN, GARNL3, SOX8, ARG1, CD101, DNAH6, HSPA1L, PPA2, DCUN1D1, PTPN13, PRELP, DLC1, SERPINB2, AHCYL2, XG, RPE65, GFOD1, AKR1C1, ACE, GRPEL2, CLEC1A, GRIA1, MEX3D, APOC2, LRRN3, OR1Q1, IL18R1, KRT4, PIK3R4, ASPA, ITGA2B, ABCC9, CD9, AASS, CDS2, WNT7A, LRRC32, AFAP1L1, FNIP2, ZFP36, FLT4, ORM1, CDH13, PPP1R3C, PKHD1L1, CYCS, YPEL4, KCNK10, GPR4, MAPRE3, ACVRL1, TLCD5, DCLK3, EDIL3, SELE, TDRD10, ERAP1, GCGR, OR5J2, PTCH1, APCDD1, CPAMD8, MPZ, LRRN2, CAMK1, SLC27A3, DYNC1H1, IFT57, PRTG, TMEM170B, DSTYK, IL6, ZACN, SERPINB6, PPDPFL, EREG, VSIR, IQCN, PAQR5, GIMAP1, CNTN4, ZNF544, PTPRG, MYH2, DYRK3, FCAR, LUC7L3, TBX5, HSPB2, CLVS1, SMIM10L2A, SORBS1, C14orf132, SERP2, ITGB3, SORBS2, PRUNE2, DUOXA1, SYCP2, AR, RASGRP4, FAM124B, SEC31B, CABS1, OTUD1, NPAS3, GRIA2, SLC23A3, MICU3, KCNIP2, PRKG1, PPM1F, DIPK2B, COX18, CATSPERT, CCM2L, FRAS1, ALOX15B, CBFA2T3, GJA5, MXD1, CAVIN1, DDX19B, TRABD2B, KCNA5, DCHS1, FCN3, RASAL2, RBM17, SLC12A3, ADGRD1, PARVA, ACVR1B, GPR155, CA3, TXNL1, KANK1, OCA2, FAM13C, NR2F2, TMEM259, TECTA, TMEM67, CNR1, TAC1, SLC30A6, GPR20, RUNX1T1, RFTN2, EXT1, RCBTB1, ARHGAP44, MATN3, PCDH10, BPIFA3, HEYL, SLC6A6, LRRTM2, DAPK2, SFTPB, ITIH5, PDE7B, RAB14, LAMA4, IFNA1, ANOS1, ST3GAL6, SYNPO2L, TRPM1, AMBRA1, CYP7A1, PRKCB, FGF2, MYO5B, PTPRD, SGCD, PLEKHG3, HCAR3, PPP2CA, NUDT4, PIGV, CLEC7A, DKK2, GRIK1, CCDC122, CTIF, NSF, FAR2, TMCC3, ARHGAP31, DPPA4, TMEM174, SPRYD7, SMARCB1, SCARA5, AQP9, MYH7B, COXFA4L2, EIF4E, ZFP64, LHX6, FSTL1, GRID1, EFCC1, ARL11, ITGA1, KALRN, NOTCH1, MIA2, PELI2, ADCY4, ATXN3, TRIM58, TRIM25, GAL3ST1, PTPN21, UGT2B4, MME, CD300LG, ZNF385D, CLEC12A, MFAP5, FAM133A, MEFV, IL33R, DKK3, CYP3A43, GSK3B, TNIP1, ARHGEF15, FAM186A, HOXA4, ADH4, ERVV-1, ANXA11, FAM241A, DSEL, LDB2, SLC12A4, NEUROG3, ITIH3, SLCO2A1, NTMT1, MAP6, GADD45B, TH, PCYT1B, FRZB, PNMT, MCF2L2, PRG3, ID2, IL1R2, TUSC3, DCBLD2, S100A3, SLC10A4, CLEC1B, FLT1, GJA3, LOC389831, CA7, HTR4, KIAA0408, OR1J2, MYNN, HAO1, MAF, TNPO2, GLS, HAPLN2, PBX1, SLC17A3, SOSTDC1, AGTR1, TFPI, TGM1, RANBP3L, MCOLN3, NKTR, CYP4F12, GNL1, P2RX2, PRG4, NOS3, MEGF11, JAM2, CD36, VSIG2, PDK4, BMP5, DNAH1, ST6GAL1, LRRC28, TBX2, ADCYAP1, SOX13, SCTR, RTL3, HBS1L, CAMK2A, ST6GALNAC3, ZNF443, SRSF3, RNF216, HSPB8, GLT1D1, MOCS1, CCDC120, CLDN18, TLCD4, L1CAM, AGTPBP1, TMEM116, MAOB, VEGFC, GPR37L1, ANAPC13, VIPR1, CFD, PODXL

Column: TCA-10-715-s009.xlsx-Sheet1-Table_S7_The_results_of_co-expression_pairs
Caption: related DEGs (Table S6). Consequently, 82 DEGs with 171 co‐expression pairs were identified (Table **S7**)  Table S7. The results of co‐expression pairs  Click here for additional data file
Genes (55): PPP1R14A, CLEC3B, ARHGAP6, BUB1B, CD36, RAMP2, DEFA1, CCNA2, CXCR2, DEFA1B, KIF14, SLC2A14, ADARB1, FOSB, ABCA8, IQGAP3, CXCL2, AGER, EDNRB, FOXM1, NEK2, AMY2A, AMY1B, KL, BCHE, BUB1, GNG11, S1PR1, AMY1C, PROK2, MAD2L1, CST1, BNIP2, CDC6, CDC20, TCF21, CAV1, TEK, ECSCR, MELK, CDO1, GNG2, RRM2, HMMR, CCBE1, UBE2C, CDKN3, FANCI, CCNB1, RGCC, MKI67, AMY1A, TPX2, LOC102724428, BIRC5

Column: TCA-10-715-s009.xlsx-Sheet1-Unnamed_1
Caption: related DEGs (Table S6). Consequently, 82 DEGs with 171 co‐expression pairs were identified (Table **S7**)  Table S7. The results of co‐expression pairs  Click here for additional data file
Genes (58): AMY1C, UBE2C, NEK2, GPIHBP1, PPP1R14A, SIK1, AMY1B, PROK2, ECRG4, PBK, KIF14, CAV2, S1PR1, PDE5A, TCF21, PEAK1, UHRF1, CDK1, TTK, RASSF2, KL, MELK, MKI67, CDC6, RECK, TEK, FABP4, SNRK, TPX2, FANCI, AMY2B, NR4A1, CDO1, CLEC3B, RRM2, RAMP3, HMMR, CST4, CDC20, GNG11, KANK2, SH2D3C, DEFA3, TIE1, BUB1B, CD36, TGFBR3, MAD2L1, S100A12, SLC2A3, RGCC, CHEK1, AMY2A, CXCL3, FOXM1, DEFA1B, CCNB1, BCHE
